Paper: PMC8724885
Gene lists read by software from the paper's tables and supplementary files (Rummagene). Names were converted to human gene symbols, whatever the organism studied; row order is not kept.

Column: mmc3.xlsx-Table_S7-Unnamed_1
Caption: Supplemental Tables S1–S10
Genes (850): SLC25A51, TTC27, RAB5B, ZFHX2, CD59, PHGDH, SMIM14, ANKRD37, RUNX1, P2RX4, GAPVD1, VPS37A, SUGT1, CDC50B, FBLN2, IL40, TSHR, RAB3IP, SPSB4, ZNF486, RAB36, YBX3, ST3GAL3, MYCL, MCFD2, AK9, ATXN2, DNAAF8, GGT5, ZC2HC1A, SPAST, PPIL2, ITPR1, ANKRD28, NDUFV3, SHLD2, RPGRIP1, GSTCD, TRIM9, KIAA0586, NSD1, PAOX, ADGRE5, RNASE2, CORIN, ANGEL2, ZNF738, ZNF440, YWHAQ, NETO2, DENND6A, LYSET, PREX2, ATP5F1A, TOGARAM2, TMEM8B, MAP3K5, ATF7IP2, ADCY4, MYO1E, RASAL3, TOP1, ABCA1, SLC31A1, B4GALT4, PALS2, POLQ, ABCA9, KLHL36, ADCY8, ZNF274, GNL1, RSAD1, NUDCD2, SEPTIN6, WAPL, MLYCD, OSBPL7, CYP20A1, TNFRSF25, PRKAR1A, ZSCAN18, MYT1L, KAT6A, YBX1, PDGFA, GMFB, ITGB1BP1, PCM1, C2orf76, MORF4L1, GFOD1, BACH1, CSGALNACT1, DNAJB8, CDK8, CPT1A, BTBD6, SULT1A1, LCE2D, DOCK9, BCO2, MAP4, MGAT4B, SLC29A2, ALKBH6, TMCO1, CNIH3, COPS7B, GGACT, PCDHB9, OR5AU1, LRP12, TELO2, ANPEP, IL11, MAPK7, TRIM52, CNDP2, MCF2L2, NINL, ATL2, TMEM139, PPM1H, TTI1, SNX14, TANGO2, FGF13, SIRAL2, SLC38A10, CALB1, EIF4G2, RNASEH2A, REL, AK5, ZNG1A, TYRO3, SLC16A5, ACAT2, SMOC2, EMP2, CD37, SMTN, C15orf40, ZNF419, TOP2A, PCNX1, SELENOH, RNF168, RPS8, WDR26, ZCWPW1, NXNL2, SNF8, RWDD2B, FOXP1, ZC3H12A, TLCD4, SCML2, ABTB2, HELZ2, CDK7, POF1B, ASPH, H1-0, RNF139, HNRNPR, CLASP2, ARHGAP5, DCTN1, ZMYM4, BCAS4, KNOP1, LRP2, ANKS1B, CCNB1, NAPRT, HM13, SARNP, RUNDC1, SGO2, SLC6A14, ARIH2, SYNJ2, KCNA1, NME1, SCP2, SURF4, DOCK4, CPS1, CECR2, NAT9, CHD4, TRIM33, SDCCAG8, USF2, PAX4, CAPRIN1, PLCD3, NTPCR, PDE4A, STOX2, COBL, DUOX2, TMEM106C, SAMD4B, BCOR, SYTL2, CORO1A, FAM117A, WFS1, SLC29A3, CDKL5, FAHD2A, NAALAD2, TSPOAP1, PTCH1, ARID2, MPIG6B, WDR6, PCDH9, WNK1, ARID4B, ABCD4, CACNB1, CNBP, COL9A2, NXN, ZFP36L1, NDUFV2, LAT, PHB1, SNRK, SRRM1, ADNP, ZNF133, SCRIB, PPP1R3B, MINDY4, LST1, ACSF3, HPS5, SPEN, RAB24, MED28, BMP2K, DDX42, GDAP2, DET1, CLK2, KCNK3, ABO, RNF24, ZNF701, GHDC, SEC14L5, PPP2CA, CIMAP3, RUSC1, LIMD1, ATP8B2, SAXO6, ZNF714, PFKFB2, C6orf141, ANKRD27, ZNF426, TMED5, EHBP1, PRKG1, NIPA2, POGLUT3, SAMD12, PRICKLE2, POFUT4, GGPS1, PKIG, SOX12, TMEM121B, ZNF596, VPS53, BEAN1, NANS, AKT2, SLC7A14, CRCP, DNM1, STK32B, MYH11, DOCK7, TRIOBP, HAVCR2, APPL2, UBAP1L, C14orf93, ZNF644, POLR3K, NAP1L1, SLC1A6, ZNF414, DNHD1, SCO1, METTL23, SLC36A4, MUC5AC, PLD3, SHISA5, PHOX2A, TMEM60, PJA2, RNASE9, BTNL9, MICAL3, IGSF3, RTN4, ZNF764, MCF2L, VEGFB, RPS14, SHISA7, ZCCHC8, PGS1, SSUH2, SGSH, HVCN1, CYB5R1, ZNF266, RIPOR1, SKIDA1, ZNF740, PSME4, NUDT13, HDGF, SCIN, ZNF484, FAM149B1, RAB11FIP5, AK4, TAF12, SPATA21, SHMT2, SLC24A4, FGF23, HJURP, KEAP1, RPL23A, SRSF9, MICALL2, CAPN3, FITM2, N4BP3, VPS37B, ROBO4, SHOX, TTC39B, ZNF490, UBAP2, ALG3, ACTG2, NDUFS3, ZMIZ2, FGG, CHRFAM7A, POP4, ERVW-1, BSDC1, PLSCR3, ELP1, JADE2, PITPNM3, ZNF462, CDH8, NRG4, CFAP276, SPTBN5, FAR2, ZBTB47, ITGA11, NUDT14, TALDO1, ZNF264, MED13L, CTDSPL2, SMPDL3A, SLC25A30, AUTS2, MELK, SUFU, ATRX, MARK4, COL1A1, GID8, DNAJB4, PLCXD1, KDM4B, TWIST1, TCF4, MBD1, SGPP1, POLB, DDX60L, NLRC5, DNTTIP2, YBX2, PLXNA2, PLS1, UBXN11, HORMAD1, CCN6, KCTD20, CHD7, TLK2, NACAD, SLC4A3, NCAM2, MST1, MRPL38, ENPP2, SHANK3, ANKRD11, WDR4, CTDSP2, GALNT6, OCLN, CCT6A, PLEKHG1, PDE3B, ARHGAP11A, WWTR1, G3BP1, SLITRK1, CYP3A7, LYPLA2, PPM1K, CCL22, WNT6, HIPK2, COL16A1, PAGR1, CACNB2, SLC19A2, TOLLIP, NDUFA7, CDK5RAP2, RINT1, EPM2A, USP13, SLC15A2, TMEM117, MYO18A, CYRIB, PAIP2B, KCNB1, RREB1, KHDRBS1, RIMS4, NPDC1, CRNKL1, ITGA4, MTHFR, AIG1, RNPEPL1, GRID2, ZNF16, CLEC11A, MAP3K20, FLYWCH1, PIAS3, VPS29, IL20RB, ORAI2, GALP, FZD10, DIS3L2, CEP97, SMAD5, FGB, ZNF707, ACTR5, DZIP3, MTCL1, LAMC1, ARNT2, GNAI3, GGA2, GTF3C1, CCDC92, TCF25, PGR, SLC35H1, PABIR3, RAB11FIP4, MAPK6, KCNIP4, MYRIP, RPRD1A, SLCO6A1, SIRPB1, BEX3, ZSCAN29, GSS, CCDC24, RBM25, CLDN15, ITGB6, CLCN3, ZNF765, BECN1, TRIM22, RBM15B, ELF2, FGF1, IFRD1, ZFTRAF1, NT5DC3, ARHGEF2, KLRD1, ATG5, WDHD1, CD36, PHLDB1, GNG11, AP5S1, FAM3B, DPPA4, SAG, SCN3A, HOOK3, EYA4, ZNF577, CSRNP2, LEMD2, DLGAP4, OR2AT4, PHF19, MOK, SLC39A14, IKZF2, ZC3H7B, SLC7A5, KCTD10, SMARCE1, LYPD1, RNF146, UBR4, ARPC1B, LRPPRC, BRD3OS, MDGA1, F9, LRRC8D, NQO1, MAN1B1, ITGA10, SLC46A3, AP3S1, PRSS36, PDE8A, ATXN7L1, FLI1, RAB27A, COMMD4, SPATS2, ARID4A, DDX55, ATP8B4, CIMIP5, HSPBP1, BICDL1, EXT1, TSNARE1, PLAGL1, NUDT3, RPL7A, WNK2, ACADS, SYT13, MFSD12, ADAMTS13, ZNF70, C1orf21, ARHGAP11B, ELP2, PAK4, SERPINB6, TET1, POR, NCOA2, FARS2, APC, TOX4, RBFOX3, ADGRG6, DGAT2, FBXL4, WDFY2, ADNP2, RPTOR, SZT2, ARL1, C12orf42, CFAP99, TAF6, CD3G, FCER2, SERINC5, MTM1, DCHS1, KDELR1, PRSS58, TGIF1, GRIN2B, POU2F2, TMEM177, RNF4, GPRIN3, NME1-NME2, ZNF500, TMEM203, KISS1, DSCAM, USP22, AR, DUOX1, ATL1, FAM177A1, OR5AS1, VPS39, RPS27L, CD164L2, IFIT5, ARHGEF16, TRIM71, HOXD1, HS6ST1, DENND10, DMAC2, ZMPSTE24, SPG7, RHOBTB2, EHMT2, B9D1, LZIC, GLRX2, CIAO2A, ANXA13, SCLY, HMX3, SERINC2, PPP4C, MEIS3, MRPL46, FAM227A, AMPD2, MRPL57, SYNGR1, SPAG4, ARHGEF28, KPNA2, NET1, KCTD15, SRCAP, SLC35F6, ELOVL1, SOX30, ACSM5, MIGA1, COMT, LTBP4, KCNK15, USP53, NUMA1, AZIN1, MYLK4, LRP10, BAIAP3, ZNF655, SYNE1, DDX28, SPMIP4, DVL1, SLC35A3, THOC2, RHO, HIF1AN, YWHAB, DDX39B, DYNLRB1, ENDOU, PKD2L2, MAP3K13, PRRT2, RBM14-RBM4, WDR88, ILF3, ZNF384, IKZF1, BCLAF1, TBL1XR1, PRAG1, AURKAIP1, PPP5C, PPP2R5C, EIF4E, MRPL42, DDX3X, ZNF404, EMC8, PTCD3, CNOT2, ABCA6, PIK3R1, SKIC2, LRRC37B, DNAJC28, CCDC93, MDN1, SIX5, DAGLA, KIAA1958, RAB39A, ZNF626, MATCAP1, SERF2, HELQ, CEP192, BAG6, BIVM-ERCC5, ZNF195, PFN2, TRIM61, DEDD2, ATP11A, JOSD1, TTLL11, CTSG, RAP1B, EXD3, RPH3AL, EIF3K, SLC6A7, CLNS1A, METRN, DAPK2, ITGAX, EGF, RPL23, ZBTB25, GPCPD1, SLC23A2, PARP15, PPIP5K2, CAP1, POLR1B, SESTD1, SRSF3, IFT88, UQCRB, HDAC5, GPI, RABEP2, MED17, FGGY, STING1, VXN, PRR14L, FHL5, RABGEF1, TGFB1I1, PCGF6, GFI1, LRRK1, MRRF, CFHR1, YIPF2, PLEKHH2, HAAO, SIRT5, ABHD14B, PKN1, ERCC8, POLA1, CRAMP1, SLC37A1, SLC6A19, ITGA5, CACNB3, RPS16, CAPZB, COL4A5, LCE1F, ZFP91, ADGRE2, UBA5, CCR2, PALLD, CNGB3, BIVM, CFHR2, SMC3, CELSR2, CACNB4, SLC39A9, HSPA5, GPBP1L1, CNNM2, KMT2D, DIABLO, ZNF200, RRBP1, ZGRF1, CEP112, CCDC184, QTMAN, NAV1, EPOP, PTP4A3, GON4L, MNMIP1, NKAP, FAM76A, TMEM269, NLRC3, PAQR7, THSD8, NODAL, TNFAIP2, STAT5B, WAC, EFHD2, FBN3, SLC2A3, ADH6, TRADD, COL4A4, FABP2, NPIPB5, LPAR4, NFYC, TEDC1, ADAM8, SLAIN1, VPS35, CACNA2D4, NRAS, UTP15, ZNF619, BCL2L10, SLC25A37, KLHL1

Column: mmc3.xlsx-Table_S7-Unnamed_2
Caption: Supplemental Tables S1–S10
Genes (849): CPS1, CNNM2, ARID4B, DNAJB4, KEAP1, COL16A1, NCOA2, HAAO, ATP11A, FAM76A, VPS53, LEMD2, BSDC1, C1orf21, RPRD1A, OSBPL7, ERCC8, MRPL42, ST3GAL3, SIX5, CCNB1, MTCL1, SLC36A4, CCN6, PRSS58, TANGO2, SLC23A2, MED13L, EYA4, ARHGEF16, ZNF765, TMEM60, TMEM106C, ADNP2, TLCD4, SLC35A3, ZBTB25, YWHAQ, HAVCR2, ZC2HC1A, KCNK15, GRID2, ELOVL1, SGSH, KCNIP4, KCTD15, CDK8, SPAG4, FLYWCH1, KDELR1, DCTN1, WDFY2, PTCD3, CYRIB, ABHD14B, WAPL, ZNF404, ZNF462, PPM1H, QTMAN, FBXL4, PAGR1, LRP10, DUOX2, PRR14L, TRIM9, ERVW-1, EPM2A, RNPEPL1, PLXNA2, MOK, ABTB2, KCTD10, ZNF596, TSHR, SMPDL3A, ELP2, PDE4A, ARL1, BAIAP3, ARIH2, IGSF3, PRRT2, DNAAF8, IKZF2, CD164L2, SIRT5, SLC6A19, PCGF6, NDUFS3, SSUH2, ATL1, RPL23, BTBD6, EIF4E, SPSB4, MNMIP1, NPIPB5, NRAS, ZCCHC8, P2RX4, KNOP1, KISS1, RABEP2, TCF25, TTI1, TGFB1I1, DET1, TTLL11, METTL23, KCNA1, ITGB1BP1, SLC15A2, DPPA4, UBA5, KCNB1, ZNF264, SLC4A3, WDR26, FAM227A, RAB3IP, SULT1A1, SIRPB1, RNF24, PAIP2B, MICAL3, MYH11, PALLD, LRRC8D, C2orf76, SLC25A51, ORAI2, MCFD2, NUMA1, SIRAL2, GTF3C1, BEX3, GNAI3, ARHGEF2, TELO2, CORIN, SYT13, CSGALNACT1, MAP3K13, BECN1, SKIDA1, DIABLO, SMIM14, DOCK7, TOP2A, PHF19, POLR3K, CDKL5, ADGRG6, CYP3A7, SNF8, ZNF70, SHISA5, POLR1B, LCE1F, ITGA11, AK5, HDGF, RAB11FIP4, PRAG1, NACAD, NDUFV2, CTDSPL2, ATL2, SARNP, ZNF500, TRIOBP, AK4, MAN1B1, SDCCAG8, ZNF16, CLASP2, ADNP, CLK2, PPP2R5C, EXT1, PPP2CA, FITM2, ZNF738, LRRK1, SESTD1, ACAT2, RBM15B, DIS3L2, FCER2, ZNF701, RASAL3, MINDY4, VPS29, ITGA5, AUTS2, EIF3K, RNF139, BCAS4, PDE8A, DNHD1, SLC25A37, ENDOU, MYO1E, ZNF133, FAM177A1, USP53, GPBP1L1, ZNF195, DUOX1, OCLN, SMTN, FGG, ZNF644, PLAGL1, SLC24A4, RUSC1, SYNJ2, PJA2, C12orf42, FHL5, SAMD12, DDX60L, DNAJB8, ALG3, ATP8B2, ANPEP, GPI, TMEM203, AZIN1, SNRK, GMFB, PPP1R3B, ATXN2, CDC50B, SMC3, FBN3, STOX2, SPATA21, TTC27, RNF146, GLRX2, ZFHX2, SLC35F6, RBM25, MTHFR, B9D1, ZGRF1, BICDL1, RPTOR, POF1B, HNRNPR, DMAC2, SAG, NME1-NME2, BACH1, HPS5, RWDD2B, HDAC5, TAF12, SCML2, ITPR1, AIG1, PLEKHH2, TMEM139, MICALL2, SLC6A14, CFHR2, APC, SRCAP, SLC1A6, PGR, AK9, MAP3K20, MPIG6B, NAPRT, ZNF440, SKIC2, ARHGAP5, DDX55, PAK4, PHLDB1, NDUFA7, SYTL2, MED28, EMC8, FGB, ARHGEF28, PFKFB2, CEP112, DAGLA, CFHR1, H1-0, NUDT14, ZMPSTE24, DNAJC28, ACSF3, MYLK4, SCRIB, FGGY, KIAA1958, ZNF714, PLCXD1, FBLN2, CLEC11A, ZNF414, FGF13, CACNB2, POLQ, HJURP, OR5AU1, ZCWPW1, TOX4, PHGDH, KCTD20, LPAR4, FABP2, ABO, CCR2, GGPS1, PLS1, FAM149B1, LIMD1, ZC3H7B, PSME4, MAPK7, KLRD1, RBM14-RBM4, BRD3OS, MCF2L2, ABCD4, SPAST, SPEN, PABIR3, SLC19A2, KHDRBS1, CEP192, CLCN3, RRBP1, CCDC24, NLRC5, ZNF200, GPRIN3, ATRX, RAB36, LRRC37B, RPS14, SMARCE1, WDR88, MAP4, PPM1K, PKD2L2, UBAP2, TRIM71, SYNGR1, PLCD3, PRSS36, DCHS1, TALDO1, SZT2, NQO1, SPTBN5, DOCK9, RPS16, SEPTIN6, ATP5F1A, IFIT5, UBR4, GFI1, ANKRD11, PREX2, MAPK6, NME1, CACNB1, PCDHB9, FGF1, SRSF9, ZNF266, SCIN, PTP4A3, SYNE1, RHOBTB2, FOXP1, ZNF707, DVL1, GDAP2, ZNF619, HOOK3, LCE2D, MGAT4B, CHD7, GSTCD, BCO2, ANKRD37, CACNB4, MED17, CYB5R1, ABCA6, ZNF490, ZC3H12A, BMP2K, ZMIZ2, HIF1AN, USP22, EHMT2, ARHGAP11A, COL1A1, HM13, TNFAIP2, IL40, FAHD2A, GGT5, RSAD1, ADGRE2, POU2F2, ARHGAP11B, ARID4A, TRIM22, WDR6, AP5S1, RPS27L, SEC14L5, ALKBH6, GRIN2B, MYT1L, POR, YBX2, RTN4, CALB1, COPS7B, BCL2L10, PCM1, CACNA2D4, HELQ, MDGA1, HSPA5, JADE2, ZNF419, MUC5AC, SLC46A3, TLK2, USP13, ROBO4, TSNARE1, AMPD2, SLC39A14, SCLY, PPP5C, LYPLA2, ITGA10, POP4, IFT88, EIF4G2, TMEM117, CFAP99, DOCK4, ZNG1A, RAB24, ANKRD27, SUFU, TMEM8B, OR2AT4, ATF7IP2, POLA1, SAXO6, CIMIP5, LYSET, USF2, ASPH, DEDD2, MATCAP1, SERPINB6, C14orf93, CPT1A, LYPD1, ILF3, GNL1, CNOT2, ARPC1B, THSD8, MBD1, ACTR5, C15orf40, ARID2, ABCA1, SLAIN1, GGA2, NIPA2, HSPBP1, SERF2, SNX14, OR5AS1, ITGAX, LRP2, TYRO3, B4GALT4, TNFRSF25, RAB39A, METRN, CNGB3, ZSCAN29, MARK4, UTP15, MLYCD, RUNDC1, TMEM269, SMOC2, ACSM5, CAP1, MCF2L, KPNA2, PIK3R1, RPGRIP1, LRPPRC, SLC6A7, ZFTRAF1, MRRF, PAX4, CIMAP3, SPATS2, FAR2, NAV1, IKZF1, SOX12, TOGARAM2, DSCAM, PLSCR3, KAT6A, ZNF274, ZFP36L1, GGACT, SHLD2, ZNF577, CD59, NUDCD2, BCOR, ZMYM4, ANGEL2, AP3S1, YBX3, TMCO1, ANXA13, STING1, EXD3, SAMD4B, PAQR7, TSPOAP1, RNASEH2A, PITPNM3, CDK5RAP2, WNK1, NUDT3, PFN2, ATXN7L1, LAMC1, EGF, CNIH3, PGS1, DAPK2, CNBP, G3BP1, PKIG, ELP1, NCAM2, MIGA1, TEDC1, TRIM52, SHANK3, ZNF740, LST1, IL11, MYCL, SOX30, CTSG, WAC, ELF2, EMP2, LAT, DDX28, NXNL2, AR, MORF4L1, ANKRD28, TRADD, WFS1, HIPK2, POFUT4, TMEM121B, SELENOH, PIAS3, UBAP1L, PKN1, CSRNP2, WDHD1, BTNL9, DDX39B, DYNLRB1, RABGEF1, SHISA7, SRSF3, CECR2, CORO1A, DENND10, TRIM61, ITGB6, CLNS1A, COL4A4, YBX1, PPIL2, GID8, PPP4C, SPG7, ZNF426, CD37, GPCPD1, WNK2, ZNF655, RAB11FIP5, COBL, BEAN1, CDH8, RHO, UBXN11, SCO1, SLC16A5, ZNF484, SERINC5, SERINC2, NAALAD2, ATG5, VXN, SRRM1, NTPCR, SLC31A1, SCP2, PHB1, SHMT2, VPS39, HVCN1, SPMIP4, N4BP3, CRCP, PHOX2A, RNASE2, WDR4, MEIS3, PTCH1, NPDC1, NSD1, ABCA9, UQCRB, PAOX, ANKS1B, SLC29A2, TCF4, PLD3, FZD10, MELK, CYP20A1, CAPZB, EHBP1, BAG6, GSS, POGLUT3, DGAT2, FARS2, GAPVD1, RNASE9, SGO2, HOXD1, ADAMTS13, SLC7A14, HELZ2, ZNF384, COL4A5, CCT6A, CD3G, CHD4, SLITRK1, ATP8B4, ZNF764, DDX42, KLHL1, TET1, RAB27A, TTC39B, PRICKLE2, CCDC92, AKT2, COMMD4, SLCO6A1, STAT5B, MTM1, TBL1XR1, HORMAD1, MST1, MRPL38, PDE3B, NET1, APPL2, ZFP91, PRKAR1A, CDK7, NRG4, PCDH9, TMEM177, THOC2, ACADS, MYO18A, CRNKL1, NDUFV3, SHOX, REL, IFRD1, FGF23, SLC29A3, SUGT1, NKAP, SURF4, ZBTB47, TAF6, SMAD5, MRPL46, CIAO2A, RBFOX3, HS6ST1, SLC37A1, CNDP2, PPIP5K2, NLRC3, CHRFAM7A, GALP, RIPOR1, CLDN15, CTDSP2, TRIM33, TOP1, ARNT2, HMX3, BIVM-ERCC5, KCNK3, TWIST1, NANS, GALNT6, KMT2D, MFSD12, CELSR2, CD36, PLEKHG1, NETO2, ZNF486, RAB5B, CRAMP1, MRPL57, TOLLIP, DLGAP4, GHDC, ADCY8, EPOP, NT5DC3, SLC25A30, FAM3B, DENND6A, RINT1, YIPF2, LZIC, SLC39A9, MYRIP, NODAL, KLHL36, CAPN3, AURKAIP1, RREB1, CACNB3, TGIF1, GON4L, SLC35H1, DNTTIP2, CFAP276, RPL7A, PCNX1, ZNF626, ACTG2, VEGFB, VPS37B, ZSCAN18, RIMS4, SLC7A5, F9, CCL22, VPS35, NXN, NAP1L1, BIVM, RNF4, RPH3AL, ENPP2, YWHAB, PARP15, RAP1B, RPS8, EFHD2, LRP12, POLB, NUDT13, RNF168, PDGFA, DZIP3, KIAA0586, WWTR1, RPL23A, GNG11, SLC38A10, SGPP1, FLI1, ADCY4, MAP3K5, VPS37A, NAT9, DDX3X, STK32B, MDN1, C6orf141, JOSD1, GFOD1, NFYC, SLC2A3, IL20RB, PRKG1, ADAM8, COMT, NINL, SCN3A, ITGA4, CCDC184, LTBP4, CCDC93, BCLAF1, CEP97, RUNX1, CAPRIN1, ADH6, KDM4B, COL9A2, ADGRE5, DNM1, TMED5, FAM117A, WNT6

Column: mmc3.xlsx-Table_S7-Unnamed_5
Caption: Supplemental Tables S1–S10
Genes (849): KMT2D, CLDN15, CDK8, MRPL38, MCFD2, AUTS2, PLAGL1, SRSF9, ARHGAP5, CEP112, SERINC2, BCL2L10, FARS2, ACAT2, RAB5B, DET1, POLA1, NFYC, DDX3X, SLC35F6, IKZF1, PALLD, MARK4, NUDT13, CDK5RAP2, C2orf76, NAPRT, NUDT14, PFKFB2, REL, UBAP2, SYNGR1, CIMAP3, STING1, MAP3K13, MYO1E, YWHAB, KNOP1, PSME4, PTP4A3, ITGB1BP1, PPIP5K2, KCNIP4, WAC, TCF4, EMP2, KIAA1958, CHD4, SLC25A30, PPP5C, NAALAD2, ZNF462, LEMD2, DYNLRB1, RNASEH2A, NIPA2, CACNA2D4, LZIC, RAB36, SLC6A14, WDR26, PREX2, GGACT, MYO18A, GFI1, NQO1, WDHD1, HIF1AN, WDR6, MTHFR, PCDHB9, ERCC8, PPP4C, ARL1, CPT1A, RUSC1, CRNKL1, SHMT2, MEIS3, TRIM33, SYT13, NDUFV2, CNIH3, POLQ, ADCY8, SLC39A14, ABCA9, CEP97, ASPH, SCO1, C15orf40, NAT9, TLCD4, ARNT2, NME1, UQCRB, SLCO6A1, THSD8, WAPL, ZNF701, CCDC93, CIMIP5, RREB1, TNFRSF25, PCGF6, SMPDL3A, APPL2, SZT2, MAP4, FAM117A, CDH8, SLC24A4, RAB3IP, SLITRK1, PPP2R5C, AP5S1, BECN1, CLEC11A, PRSS58, PKIG, NUDT3, CFAP276, SLC38A10, ACADS, SLC37A1, B9D1, PHOX2A, ZNF500, SCIN, ENDOU, SLC46A3, TTC27, MYLK4, NTPCR, ADGRE5, MAPK6, CAP1, ARHGEF28, EPOP, PRICKLE2, YWHAQ, OCLN, TOGARAM2, SIRT5, ERVW-1, YBX3, GGPS1, NME1-NME2, PITPNM3, RABEP2, KDM4B, BTNL9, ZNF195, ACSM5, FAR2, MPIG6B, IGSF3, BAIAP3, NSD1, DPPA4, GNG11, PHLDB1, PRSS36, DENND6A, CD36, NET1, SCRIB, SLC7A5, DNHD1, EGF, GPCPD1, ATXN7L1, ITGA11, ABCD4, RIMS4, ATXN2, STAT5B, SYTL2, TMEM117, ANXA13, SPAST, MRPL46, SURF4, MTCL1, ZMIZ2, HDGF, MYRIP, SLC35H1, ELP2, MUC5AC, ZNF714, ZNF16, KLRD1, IL11, OR2AT4, FZD10, ZNF765, STK32B, PLEKHH2, DVL1, NCAM2, NKAP, GDAP2, GID8, ATL1, WDR88, MED28, SLC29A3, CAPZB, TLK2, GPBP1L1, MINDY4, FOXP1, ZNF619, PRR14L, MRPL42, MNMIP1, DAPK2, DENND10, TMEM177, CHD7, LYPD1, TOX4, TTC39B, ZNF404, ZFP36L1, WDFY2, EIF4E, PGS1, PCDH9, PHF19, NDUFV3, ACSF3, LRP10, MELK, SNRK, DCTN1, GALP, SPAG4, SMC3, TMEM8B, NPIPB13, CDC50B, POR, DUOX2, TYRO3, CORO1A, NPIPB5, WNK2, TRIOBP, TRIM52, FAM149B1, TMEM106C, ARID4B, SULT1A1, AK4, AURKAIP1, BCAS4, HVCN1, TGFB1I1, ARHGAP11B, SSUH2, TMCO1, SLC6A7, IFRD1, RBM15B, FBN3, CSGALNACT1, CPS1, ST3GAL3, USP53, YIPF2, ZNF764, HAVCR2, ZNF490, SKIDA1, NRG4, DDX60L, MATCAP1, DDX39B, QTMAN, ANKRD28, ILF3, G3BP1, AK9, SLC23A2, ATL2, IL20RB, CD59, BIVM, TWIST1, TRADD, MRPL57, PAK4, TET1, PARP15, RPH3AL, SELENOH, DNTTIP2, SNX14, SARNP, SPEN, RAB39A, PDGFA, SMOC2, BCLAF1, NCOA2, ATF7IP2, SLC2A3, SLC7A14, FITM2, CLNS1A, IFIT5, N4BP3, TGIF1, ARID4A, ZNF655, AMPD2, PKN1, CFHR1, C12orf42, PHB1, ADGRE2, HSPBP1, BRD3OS, FGB, ARHGAP11A, SNF8, ANPEP, SERF2, C1orf21, NRAS, TOP1, EIF4G2, ITPR1, HSPA5, ABHD14B, GRID2, USP13, WDR4, ARIH2, RPTOR, ZMYM4, POF1B, RHO, SRCAP, COPS7B, ALG3, CCDC184, RNF139, MTM1, RNPEPL1, COMT, VPS37B, PLXNA2, ATP8B4, TANGO2, UBA5, VPS29, AKT2, YBX1, MYH11, CRCP, CACNB1, DNAAF8, LAT, NACAD, RUNDC1, CTDSP2, SIRAL2, SEC14L5, TOLLIP, AIG1, ZC3H7B, RNASE2, ADAMTS13, SGO2, ELOVL1, GHDC, ITGA4, ZNF626, PIAS3, SHISA5, KPNA2, RABGEF1, SERPINB6, ATG5, HIPK2, ORAI2, PAIP2B, ITGA5, DLGAP4, KCTD20, ABO, UBR4, SLC35A3, GSTCD, NINL, KCNK3, TBL1XR1, COMMD4, FLYWCH1, TAF12, ABCA1, C14orf93, PPP2CA, DNAJB4, RWDD2B, CNGB3, ZMPSTE24, CDK7, CACNB3, LYSET, PAX4, CALB1, CAPRIN1, RPS16, ARPC1B, CACNB4, KIAA0586, FHL5, RPL23, TCF25, CCN6, SLC16A5, RAB11FIP5, RAB27A, FAM227A, ZFP91, CTSG, THOC2, ADGRG6, MYCL, USP22, ZBTB25, BEAN1, COBL, ROBO4, EXD3, RAB11FIP4, ZNF644, CCR2, TOP2A, SHOX, WNT6, ACTR5, MAN1B1, TAF6, SMAD5, ELF2, RPL7A, KLHL1, PJA2, POU2F2, SPATS2, FAM177A1, SLC15A2, DIABLO, DZIP3, ZNF384, PLCD3, NDUFS3, DGAT2, ITGB6, PLCXD1, PPIL2, FAM3B, PRKG1, MED17, DAGLA, ANKRD11, CNDP2, KCTD15, LCE2D, DIS3L2, RPRD1A, HDAC5, LRP12, FAHD2A, SLC29A2, ENPP2, ZNF264, SUGT1, FGG, RAB24, SAG, SAMD12, SGPP1, SOX30, DSCAM, LAMC1, GON4L, SLC19A2, KHDRBS1, ADCY4, COL16A1, PKD2L2, SKIC2, P2RX4, FGF13, ZC2HC1A, STOX2, POLR1B, HOOK3, BACH1, VPS39, RBM25, CORIN, TSHR, CD37, SCN3A, PRKAR1A, NPDC1, SHANK3, NAP1L1, GPRIN3, CNBP, CYB5R1, EPM2A, MCF2L, PLSCR3, SUFU, RPGRIP1, MORF4L1, TALDO1, GFOD1, CAPN3, POP4, ZFTRAF1, HS6ST1, LRRC8D, AZIN1, ITGAX, SLAIN1, AP3S1, RAP1B, RNF168, DOCK9, APC, ATP11A, F9, ABCA6, ADH6, WFS1, PLD3, POGLUT3, CYRIB, TSNARE1, ZNF274, BTBD6, ZNF577, RPL23A, MGAT4B, ZSCAN29, VPS37A, VEGFB, TMED5, PTCD3, SMIM14, FCER2, MOK, ELP1, PAGR1, SYNE1, ZNF133, PPM1K, LIMD1, ADNP, LRRK1, SMARCE1, B4GALT4, PTCH1, LRP2, LRPPRC, SEPTIN6, ZBTB47, RTN4, SIX5, PDE4A, CYP20A1, ADAM8, FLI1, SOX12, PAOX, ZNF740, FBLN2, ZNF200, DMAC2, RINT1, CSRNP2, NAV1, CLASP2, PDE3B, SAMD4B, ANKRD27, KDELR1, TMEM60, SLC25A51, MFSD12, TELO2, KCTD10, OR5AU1, FGGY, CFAP99, YBX2, PLEKHG1, SIRPB1, DNM1, CCT6A, ARHGEF16, KCNB1, ZNF70, GNL1, USF2, SYNJ2, TNFAIP2, VXN, HOXD1, DOCK4, SGSH, LTBP4, C6orf141, RIPOR1, CLCN3, MICALL2, IFT88, ANKS1B, ZNF707, PRAG1, NETO2, CRAMP1, ACTG2, ZNF486, MLYCD, PCNX1, HNRNPR, CELSR2, RNF146, CDKL5, DCHS1, BIVM-ERCC5, EMC8, ZC3H12A, COL4A5, ARID2, HM13, CCDC92, GAPVD1, ZNF738, EHMT2, WWTR1, EHBP1, ZNF414, ITGA10, LRRC37B, ATP5F1A, ZNF484, TMEM139, PIK3R1, TTLL11, BCOR, POLB, TTI1, COL4A4, RNF4, NT5DC3, VPS35, RRBP1, ZNG1A, GPI, CTDSPL2, SPMIP4, CEP192, NXN, MYT1L, CD3G, ABTB2, SHLD2, METTL23, JOSD1, MAP3K5, HELZ2, RPS8, ZFHX2, HELQ, TMEM269, RSAD1, DDX55, CCL22, TBCE, SERINC5, TRIM61, RBFOX3, DDX42, BMP2K, COL9A2, CIAO2A, SDCCAG8, GRIN2B, SCML2, MAP3K20, TMEM121B, GMFB, CHRFAM7A, EYA4, DOCK7, FAM76A, RBM14-RBM4, SPSB4, NDUFA7, GALNT6, PABIR3, GGT5, PPM1H, PFN2, ZNF426, SLC1A6, MBD1, TMEM203, ZNF266, ZGRF1, ZCWPW1, FBXL4, EFHD2, LPAR4, CLK2, CNOT2, HJURP, CYP3A7, RPS27L, PPP1R3B, TSPOAP1, TRIM71, CD164L2, SESTD1, MDGA1, DDX28, ATRX, ARHGEF2, ADHFE1, RNASE9, PDE8A, KISS1, SLC4A3, SLC39A9, NUDCD2, METRN, ZSCAN18, DNAJC28, PAQR7, NODAL, GTF3C1, HPS5, SPATA21, VPS53, CNNM2, NLRC5, MICAL3, PRRT2, MCF2L2, BICDL1, MRRF, RNF24, OR5AS1, DUOX1, SLC25A37, GNAI3, KLHL36, PCM1, RPS14, ANGEL2, TRIM9, LYPLA2, PGR, SPG7, ADNP2, NANS, MST1, GSS, BEX3, BAG6, SRRM1, SLC36A4, ZCCHC8, RASAL3, RHOBTB2, ALKBH6, FGF23, SAXO6, SLC6A19, ATP8B2, LCE1F, NXNL2, CCDC24, NLRC3, MAPK7, IKZF2, MIGA1, HORMAD1, TEDC1, BCO2, SLC31A1, DEDD2, EIF3K, RUNX1, JADE2, SRSF3, UBAP1L, HAAO, GLRX2, COL1A1, SPTBN5, CACNB2, AR, DNAJB8, BSDC1, PHGDH, EXT1, UTP15, PLS1, MDN1, CFHR2, IL40, ANKRD37, SMTN, SCP2, SCLY, OSBPL7, KCNA1, TRIM22, AK5, CECR2, ZNF419, ZNF596, WNK1, SHISA7, GGA2, LST1, ZNF440, KAT6A, NUMA1, UBXN11, POFUT4, FGF1, HMX3, KEAP1, CCNB1, MED13L, H1-0
